Paper: PMC8700865
Source: Rummagene, which extracts columns of genes from supplementary tables. Genes are given as human symbols even where the study used another organism, and not in the table's order.

Column: genes-12-02022.nxml--Unnamed_0
Caption: with NAPRT expression, based on the Human Protein Atlas dataset of non-pathological human tissues (**Table 2**)  Transcription factors and RNA binding proteins with a significant correlation with NAPRT expressionTranscription factorsCEBPBJUNMAFBPMLRXRASTAT6TCF3TMEM37YY1ZBTB7ARNA binding proteinsHNRNPABHNRNPH1HNRNPLPCBP1PTBP1PTBP3SRSF2YBX1ZCCHC17
Genes (19): RXRA, ZCCHC17, HNRNPL, TCF3, YY1, CEBPB, PCBP1, MAFB, PTBP3, JUN, ZBTB7A, YBX1, TMEM37, PTBP1, SRSF2, HNRNPH1, PML, HNRNPAB, STAT6
